Gene lists read by software from the paper's tables and supplementary files (Rummagene). Names were converted to human gene symbols, whatever the organism studied; row order is not kept.

Genes (35): ACTA2, ADAMTSL4, AEBP1, BGN, COL1A1, COL1A2, COL3A1, COL5A1, COL5A2, EFEMP2, ELN, EMILIN1, FBN1, FBN2, FLNA, FOXE3, LOX, LTBP2, MAT2A, MFAP5, MYH11, MYLK, NOTCH1, PLOD1, PRKG1, ROBO4, SKI, SLC2A10, SMAD2, SMAD3, SMAD4, TGFB2, TGFB3, TGFBR1, TGFBR2
Column: 41431_2020_797_MOESM1_ESM.docx-0-Gènes
Caption: We included all the 333 probands with a (likely) pathogenic variant in FBN**1**  Supplementary Material 1

Paper: PMC8110803
